Gene lists read by software from the paper's tables and supplementary files (Rummagene). Names were converted to human gene symbols, whatever the organism studied; row order is not kept.

Genes (749): TSPOAP1 DPYS ATP1A2 SEC14L5 MTMR2 GATAD2B LRRC25 HES6 SULF1 MAMDC4 SLC25A53 SPPL3 RIBC2 WNT1 GCLM OVGP1 MRS2 PHKG1 RPAP1 CTPS1 ZCCHC24 DNASE2B SOS2 GAL3ST3 FLT3 ERBIN AGFG2 SUV39H2 NUAK2 IL18 GNS ZCWPW1 FOXP2 FRAS1 ALKBH6 PAQR9 BMPER AP3M2 ANKRD46 CRY1 SLC4A10 FUT8 RFWD3 MAP3K15 SAMD4B GFRA4 CNOT6L MSH4 C1QTNF7 TXNDC17 DAAM1 PRSS33 CBLN1 SLC23A3 UBAP1 RPS6KA4 MRO RHEB ZBTB8A GDE1 AGBL3 GPR176 KCNK4 SLAMF8 ARID3B GSTO2 RIPK4 KRR1 LIPE OXTR PPP4R4 PFN2 RHOBTB2 UQCRH KLHL22 COX5B IGF2R FAM174B TOMM20 CCND1 SYCP1 GPC2 PALB2 BOLL BCL2L15 ZBTB44 APH1B ELOB ACVR1 NRTN EIF5A2 RAP1GDS1 GGT1 MOXD1 TNFRSF11A LOX DMRTB1 AGAP3 FOXL1 LRRC58 E2F2 ABCC12 SVBP RIMBP3 SENP7 RMDN1 CRYAB TEX12 NKTR USP47 TENT5D BLOC1S2 PPIC PFKM H4C9 CCND2 AFAP1 GSTO1 TRIML1 BIN1 FBXO25 RNF130 MRPL58 FAM185A CCR1 KCTD1 ACR EPM2A TMEM54 GDPD1 RRP1 ERCC5 UGT1A5 SGCZ ACOX2 MCM2 SLC7A4 ERMAP PTPRS RAB31 KRT28 HHLA1 GFI1B UNC45A GAB1 STAT1 KLHL7 TLE1 KRTAP4-4 RNF2 PTPRN2 SMC1B PTMA RAD50 WFDC5 CHRNB2 TMEM145 MESD CETN3 PTPDC1 GIN1 SUPV3L1 EIF4EBP3 FOXRED2 RPP38 OBI1 DMRT2 CRPPA C1QTNF3 BDP1 FANCF CTSF B3GNT3 H4C4 CSMD3 MAP1LC3B ATIC HDAC2 FBXW11 RUSC1 TMIE HSPA14 GPR137 SSBP4 PARP11 KREMEN1 SLC24A5 VPS13B CTDP1 GPAT2 MEPCE MT3 MAMLD1 PELO RPS3A UGT1A9 H4C8 DBP TLNRD1 NDUFA6 FNIP2 VWA5B1 H4C3 PYGB GSTT4 CLEC16A ZDHHC5 MRC2 ATP11B CCKBR TRPV1 TADA2A CTNND1 MYO1H CLIP4 MTPN STX4 ZKSCAN4 HEY2 TBCC UBE2Q1 H4C6 KCTD21 TSNAX SENP1 FGF5 TBPL1 NBEA SGO2 KIF3B VPS16 RPS6KA1 SUSD1 TRPV4 USP13 SNX29 TDRD1 CAPZA1 BAD GDPD4 NIFK PLD3 H4C12 FBXO30 NETO2 TNFAIP1 GUCA1A NARF SMAD4 WDR37 KIF2C NR4A3 GATM GSC F11R INSC SLC6A11 MFF CCNJ LYSMD1 TEKT3 SMARCAD1 TNFSF4 TMEM97 HMGB2 LYSMD2 ST7L CAPN3 UBXN11 COQ8A LRRC41 IRF2BP2 EFHD2 SMAD2 TAF10 TIPE2 MAEL DDI1 SMPDL3B KRT24 TCF21 SMU1 PAFAH1B3 LAPTM4A DHCR24 BTN2A2 RGS4 SLC6A4 ASPM PLK2 C1QTNF4 NUDT9 SEC23IP TPP1 CHMP1B PLK1 CCDC62 RELL2 PACC1 TNFAIP6 ALPG KCNS1 KCNB1 TSN MUSK PNKD NKAPL TEAD1 MTUS1 DLGAP2 TRPV6 MGAT2 TMEM209 PKN2 GIMAP7 RFFL CLEC4D PPP1R27 PPP1R1B ANKRD6 CYRIB FNTA TGM6 ATN1 IGSF8 ABLIM1 VPS25 SOX11 H4C1 CTLA4 DDX4 NPEPPS GJA4 NRXN2 SPATA22 PCID2 HORMAD1 PPDPF H4C14 PPP1R3D PRR19 LSP1 SND1 TUSC1 TMEM92 VIM SCNM1 BOLA1 POLDIP3 FBXO48 USP16 CDK8 POGK TEX11 NTN5 LONRF1 LIPT1 ANKMY1 COG4 IDH3B UGT1A10 TCTN3 UGT1A1 ADAMTS12 CPNE3 TREML2 CD96 ARHGAP26 ELOVL4 ERCC6 FASTK USF1 ELL STAG3 NRP1 NKPD1 OLFML3 CACNA1B TDRKH SLC6A3 E2F6 ANKHD1 CX3CR1 SCMH1 CAPN10 YBX3 TPBG MAP4K1 ZBTB32 DCAF15 CCDC146 UGP2 ACACB RWDD4 ACTR3B SYCP2 SIRT3 ODC1 MYH4 CACNG7 TMEM215 UBE2L3 ANP32A RAI14 MIA2 SLC25A31 TSSK1B MAT2A CD52 NSUN3 CENPK BMP2K EFNA3 GDI2 RBPJL ACBD7 WWC2 TNFRSF17 SMAP1 CUL4A RNF145 NR0B2 ALS2CL FCRL5 ANKDD1B TAAR6 CTHRC1 CPXM1 CD2AP TMEM134 ALPI NUDC MTNR1A MYH11 EIF3K HEXA KLF12 IVNS1ABP RBM46 MEIS1 ASTL SIPA1 GMFG DAZL HPCA UTP23 STARD3 NMNAT3 CHST7 SLC22A4 TMPO RGS7 KLHL35 HSPB2 CTBP1 AKAP11 MED31 POU3F1 PATL2 RGMB NFIA CDSN TSSK2 MATN4 ACAD10 CASP7 GABRA4 TMUB1 CWF19L1 NXF2 SPO11 MEI1 DUSP28 CCNL1 KIF5C PPP4R2 NOP56 ASPA ERICH6 BRAF SPOP FBXO46 HSPA4L BMS1 CC2D1A RNF141 SDR16C5 AADAT RUFY1 H4C11 DMRTC2 STAM2 ZMAT3 GREB1 SYT11 MS4A1 RPS6KA5 MGA ALB MORC3 ENPP2 WFDC12 H4C2 GYS1 MLF1 PREX1 GREM2 CCL22 EZH2 PCP4 COPS7A TBCA AUH CDNF RPA2 JAG2 NQO2 HSF5 PCMTD2 LRRC10 PSMD4 POLR3F DUSP2 INSL3 LMTK2 DDX1 APEH PCED1A RPL36AL EID1 TIGD4 CCDC158 NUP37 GAL3ST4 LYPD4 CMC1 MEST PPIP5K2 BRAP MYOD1 RIC3 POM121 LIMD1 CPEB1 GARIN2 SERF1A UBXN10 NRIP1 KPNA3 PCLO RETREG2 TAF7L RNF222 IGSF5 RABGGTB UGT1A8 MICU2 HERC4 PRCP PRDX6 IGF1R PTP4A3 ELAC1 SCN9A DHX40 GLI3 EZR GPBP1 MEGF6 KCNA3 LRRC9 CHRNA10 SOHLH2 IGFBP3 PLA2G2C TRANK1 MAPK1 WBP2NL EGLN3 SYCP3 REPIN1 ADCY9 ELAC2 EDC4 RHOBTB1 TADA1 RBPJ CYB5B YBX2 CYP2R1 CREB3L2 NKX2-5 H2AC1 ZNF638 COX10 ZFYVE16 GIMAP6 KIF2A H2AJ CPA5 HDDC3 EXOC2 DCTN5 CCNE2 CEP41 DIPK1C SF3B3 CIART EPN1 RAMP2 PLA2G12A SYCE1 RBM15 NSUN7 NR1D1 GCLC DDAH1 TAAR5 HDAC3 HYAL3 PTX3 SCAND3 RBM4 ITIH3 PPWD1 IHO1 S100A16 ACOXL SOX30 TNFSF11 ZBTB46 METTL27 RNPEPL1 MLC1 AK2 ARID5A TWF1 PROKR2 MKRN1 RPL36A GJB3 KRT16 SEMA4F PDZRN3 FERMT1 ICA1 SPRED2 KMT2B CD37 SLC25A46 BFSP1 NECAB1 SLC1A6 NRAP PRMT9 CHCHD2 SLC24A1 TRIM67 ZPBP DEXI GNA13 GPR180 LALBA CNTLN ERICH1 ACTR3 FAM178B SMARCD2 TSPAN5 SLC25A24 PEX1 BCAP29 HECTD2 RHOG INTS1 TPRA1 DNAJC25 NRXN1 SNU13 KBTBD12 AMZ1 ADAM22 TTLL1 MED10 CDCA7L SLC38A9 RASEF NPHS2 RUVBL2 ACAT1 OTX1 TSC22D1 RASD2 SIX6 MCRIP1 H2BC1 KLHDC2 PVR SIM1 SKIC8 MYO5B WNT10B STK31 EPHA5 FUS MAMDC2 CILP2 VASH2 TANC2 FNDC3A TGDS DGCR2 DHX30 IFT20 PHPT1 H4C16 FOSL2 BHLHE22 PSMD13 DBT ABAT LYN ADRA2C TMEM184B RAD52 MOV10L1 ZCCHC18 RASIP1 KRT17 PYCR2 PRR23A TFDP1 SHROOM3 PRR16 TRIM44 SDK1 BCO2 PRKAB1 FBXO31 ACAD9 CLK4 KCND3 IQSEC2 RALGDS VEZF1 AIP IFRD2 NEFH ATF7IP
Column: srep26899-s3.xls-Pcgf6_bound_target_genes-Supplemental_File_2_Pcgf6-bound_target_genes_with_ChIP-seq_analysis_and_Peak-calling_annotation
Caption: Supplementary Table 2

Genes (959): DCLRE1B CUX1 POLR3H NUBPL JAG1 NPM3 GOLT1B PDK2 SLC5A3 NLGN1 PTPDC1 STC2 TMEM54 NRAP IRAK3 FAHD2A CPXM1 SPNS3 RNF38 ZPBP ACSS1 FOXRED2 AK2 EBF3 RALA HOXA6 MSH4 MSC AIP HORMAD1 SYNM H4C11 KLHL40 B3GNT6 MARVELD3 HOMER2 H2BC1 TIPE2 MESP2 NUFIP1 MRPL18 CHMP1B DDAH1 HOOK1 ACTR5 OXTR PHOX2A NUDT9 KCNB1 NDUFS6 ODAD3 WDR54 CLCN3 MYCBP2 PPM1L FANCF FBXL8 ZNHIT3 USP47 FAM50B SYCP3 OBSCN LYSMD1 RAD17 TRANK1 PTP4A3 FAM135A C1QTNF4 ELOVL7 MAPDA AMH NDUFA13 TMOD2 H3C10 CD7 RPS28 UBE2E2 DDX54 SUSD4 MAT2A HOGA1 ADD3 PARP1 CCNC TPP1 CLPTM1L SNAPIN UBE2L3 H2AC1 PFN1 COXFA4 CXCL11 PARP11 METAP2 TMBIM6 FBXO16 CTSZ VPS16 NOL6 WDR45 WDR81 LRBA COL2A1 SOX4 GSX1 SLC30A4 RANGAP1 GAREM2 MUC15 NAP1L2 LCN8 TMED5 HPGD RASIP1 LIPN CCDC85C IGF2R CABP2 MAMDC4 TEX12 SLC22A7 RPUSD3 SSBP4 CDC14B CPEB1 RASA3 CILP2 BUB1 PCMTD2 SOWAHB SP8 NFKBIE SLC44A3 SYCE1 TMPRSS12 RRN3 TAF7L UQCRQ SIK1 KPNB1 CCKBR ENTPD6 NOL3 KCNJ9 CWH43 ADORA3 DLL3 TOM1L1 DLGAP2 SPATA22 SQLE CNBP ZZZ3 NXF1 LYRM7 PIGY PRR19 TENT5D TDRD12 KLHL22 CRIP3 UGP2 PUS3 COP1 TMED3 RAB5B GSTT2 PCCB ZDHHC23 PHPT1 CADPS2 DNAJC8 CDK2 MRS2 CCDC121 ANXA9 EXOSC3 GADD45A BZW1 KLHL35 RABIF KPNA2 MLC1 ATPSCKMT JPH2 ZC3H12C H4C14 SI SUCLG2 PIGU TERB1 IFNL2 WARS2 PIN1 SLC25A12 TMX1 FAM162A RASEF TTPA CDH2 INSL3 PREP RNGTT HECW1 AKAP11 RBM44 PCED1A KLHL5 THAP2 STMN2 VWA5B2 TMEM109 CYP46A1 KIF2C ZHX2 TAF9 GADD45GIP1 OTULIN TNFRSF10B AHR MINDY2 TMEM18 USP8 SEPTIN8 PTGER3 IL3 ERBB3 EFHB CPB2 SPRR4 GAL3ST4 MRPL58 ERICH1 PON2 OBI1 UBE2Q1 SMAD2 RIMBP3 CYB5B ASS1 NGLY1 SLC1A6 DBI CREB5 UFSP2 BPGM LRRC10B CMC1 NAA38 PABPC1 SLC16A10 AKT3 PCYOX1L ASPA PRR7 APOA5 COG6 PUS7 RAB5A JAGN1 PLD5 LGALS12 IL20RA AIMP2 TUSC1 CIART PRDM2 EHD1 KRABD3 PNPO SAE1 REPIN1 RRP1B CMTM6 ADRA2C ACSL5 CALN1 ACHE IL18 UBE2R2 CACNA1B SUSD1 ZEB1 XRRA1 SENP1 LIPE NDUFA7 LCA5 GFRA1 ABCB7 ANO6 VSIG8 EMB SMARCD2 TFDP1 PAK1 NUP210 ENO3 PLCL2 STARD4 PLIN4 TMTC3 UTP23 H4C6 IKZF3 CDKN2AIP VWC2 TDRKH CCNB1 MAP3K8 PPP2R1A ANKRD2 SFMBT1 THRAP3 DERA ECSIT MYEF2 IMMT RPL37A LYPD4 GDA EXOSC10 MEX3B NETO2 CENPK AMER2 NECAB3 TRADD TTYH3 PGBD5 CLINT1 ATL3 TMUB1 PLAAT5 PTPRS ZPBP2 GLIS1 PCNA HLF TSSC4 HMGA1 SF3A2 TMEM120A FBXO33 SLC38A9 CERS2 UBA5 GIMAP1 SEPTIN5 WNT10B RPP38 NEK1 KIF2A KCNA3 PKD2L1 MARS2 MEF2D ADAMTS6 UBXN2A IQGAP2 SCNM1 MTMR1 FIGN ERCC6 CETN3 NSMCE2 NOSTRIN HERC2 INHBC REM1 FOXP2 HNRNPR H4C9 DES C1QL3 LBR MRGPRG H3C8 MSL3 SH3KBP1 MEIS1 RCAN2 PPWD1 KIF12 SDR39U1 ZFC3H1 NR1I3 ZFYVE16 H4C3 LRRC25 NQO2 FOXE3 SPHK2 UGT1A8 PLOD2 MOV10L1 FKBP10 AGFG2 VPS13D TRAF1 BSPRY NEUROG2 H3C11 LONRF1 KBTBD13 BCO2 MTFR1L UGT1A10 USP22 EIF5A2 PLEKHG4 PLEKHJ1 H4C8 MAN1A2 GATA2 GIMAP5 ARAP1 GXYLT1 ZSCAN18 PDIA4 PLEKHA1 FBXO46 DHX40 CEP41 PRKCSH GP1BB PCID2 METTL13 RNF24 GALNT11 RALB SYCE1L TMEM151B CHRNB2 PLA2G12A ELOVL4 MACROD1 TMBIM4 CCDC18 PPP1R3D FMNL3 MTA3 TRIM52 PRKAR2B SKAP2 KCNS1 STX4 KMT2B SPCS2 ST6GALNAC6 NUP205 H4C12 MBTPS2 OTOP3 DMRTC2 DAZL TSNAX H4C1 L3MBTL4 TXNDC17 ADCY7 GCHFR BNIP3 SMG7 CTPS1 IHO1 HOXA9 SLC23A3 NUAK2 EDA2R TARBP1 CLCC1 PIWIL2 MYH4 EXOC6B EFNA3 UACA GPR176 RAE1 RECQL GNAS NR3C1 SYNPR TSC22D1 COQ8A PTPRA ARHGAP6 POU3F1 MEF2B CIDEC EIF1B KANK3 RASL10B EID1 VPS4B TCHH DUSP14 KIF7 KCTD2 SMAP1 TBC1D4 GALP KCNE4 ABCF3 ARMC1 USP16 NEUROD2 JPH1 ADAMTS16 ENOX1 DCT MFSD1 RGMB TMEM191C MEI1 CTCFL USP42 LIPA IRF2BP2 CTR9 VASH1 NMNAT3 HDAC2 RNF130 STAG3 MTMR10 DMTF1 CDK8 IGF1R GSTO2 MEPCE HMGN3 SUPT16H STK31 DACT1 PCP4 CDK5RAP1 E2F6 NUP54 H2AB1 H4C16 PI15 ST6GAL2 CLK4 B3GNT3 NTRK2 PLCL1 COX5B SNURF MAFF DMRTA1 MRPL36 SNX20 PTPRE CNOT6L ACAD11 EEPD1 NTN5 MED12L CCT5 ACR RBM46 NAXE CASP7 MBD1 HOXA4 PAFAH1B3 PELO SH3BGRL2 CYP2U1 ARHGAP21 ARHGAP35 CD5 HSF2BP ATP6V1H KIZ GNB1L STARD13 CUL4A H4C2 BCAP29 NR1I2 SOX11 AGAP3 ISCU SYCP2 UNC5CL PDZRN3 SYCP1 DBP ERGIC2 SFRP2 NFU1 DDX39A ACER2 TBC1D1 MAPK8 TSSK6 RNF157 MED31 TDRD1 CEBPB STK24 RMDN3 TSC22D2 SMARCAD1 TES GNS FGFR1OP2 KCTD7 ZBTB8A RTKN DNAJC5 SUGP1 HOMEZ ANKAR KDM8 ERGIC1 TRAM1 SART3 BMP2K CMA1 KCTD21 YY2 MLLT1 HOXA3 LCMT2 SH2D4A EBF2 TMEM145 RAD50 ZKSCAN2 ASCL2 FRMD4B ABCD2 HOXD1 MNS1 NPHP3 LANCL2 PMS2 MINPP1 CYP2R1 RFTN2 DOCK4 PFKM PDXP RBM45 CCDC158 GSTA4 SNX18 ALKAL2 ASB16 PPP1R27 CFAP70 RAD23A KREMEN2 USP6NL CALHM6 DDX4 SYNDIG1L CHRNA10 PTPN18 RASL12 TGDS FYN TMEM134 CRB2 PATL2 CTNND1 MICU2 PRPS1L1 LDHB SHROOM3 GDF9 TSPAN5 RXRG MGA HMGCR TCL1A METTL8 RSF1 CFDP1 HSF5 CTNNBIP1 SUPV3L1 TMEM179B TAGLN3 TBC1D9 TRAM1L1 KCNC1 PNLDC1 SLC6A15 PICALM NME8 UGT1A9 HSF4 POU4F1 HES1 GBE1 DTWD2 SNRPN DGKE TCP11L1 CELF4 TAF1C FTCD ILF2 SLC32A1 MCRIP1 SLC19A3 NCALD TLNRD1 GPBP1 SAMD8 NBEA AMN1 ZC3H7B CLDN5 IRS1 NRTN LIMA1 CNN1 CDK5RAP3 DOCK10 IPO8 MAPKAP1 MON1B GGCT RETREG2 SYCE2 TLK2 CASTOR2 DOCK3 GPR161 EXOC3 ZNF319 RNF167 CLRN3 RPAIN MAP2K4 SUPT3H BCL7A SHH NSUN3 ESRP2 SLC25A11 PTPRN2 SOX30 ADAD2 ATP5IF1 PRKAG2 ZBTB32 PTPN2 SLC16A5 JUN GDPD1 SNX32 MYRIP GPAT2 MFAP3L YBX1 SHMT1 RPS6KA5 DDX19A CCKAR PSEN2 DDIT4L HOXA7 RPL38 PRR23A SLC25A31 TMUB2 USH1G TULP4 TDRD5 PLA2G15 GPC2 STX17 CNTLN DYNC2I1 WNT2B WRNIP1 HPCA DDX25 TMEM223 CCIN RAB33B HINT1 CAPN10 POGK IGFBP3 BOLL GPR33 GPR180 KCND3 POM121 KBTBD12 CCN1 DDX52 GPR21 DCAF17 PTMA MESD TRIM44 WDR31 HELB FZD3 RAB11A TCP1 GRHL1 ACAT1 EN1 TMEM229B SERF1A BAHD1 TTC21B ME1 PDGFRL GGH NRXN1 KDM3A MKI67 FNTA PDP2 ACBD7 NINL SIM1 HBQ1 SLC38A2 FZD4 MRPS6 TTC1 MIX23 AGXT2 SOX3 MAGOHB RAG2 KIF27 CXCL10 PRKD2 HEXA SLC33A1 PAX5 RINT1 EIF4ENIF1 H3C1 DNAJB9 ESRRG TLE1 UGT1A1 N4BP2 RNF6 OTUD7A TAF3 PAQR9 UGT1A5 KIF26B SCN8A FAM174B FOXD2 UGGT1 SEC22C SPO11 IRGM PRPS1 RIBC2 CCNE2 ZNRF4 BHLHE41 KLHL9 PRLHR OXSM MGLL WFDC2 RAD54L CLDN7 CEP290 PHLDB3 SPOP PSTK CRYM GALNT13 NR1D1 ARHGAP19 KCNS2 MYO1D PAQR4 LRRC58 ACTR3B DDX17 ZCWPW1 SPRY1 TTLL11 PCP4L1 CCDC90B DPP6 PCLO UBLCP1 NPHS2 MMP15 GTSF1L DMRTB1 ENOX2 BDP1 CCND1 GAL3ST3 RFXAP ODF1 TCEAL9 RNF17 MAEL GMPPA AGBL3 FASTK COPS7A SYDE2 DMRT1 DPY19L3 IFT54 NUP88 ENPP2 CCNJ FAM178B ANKRD9 FYTTD1 ATP5PD AP4B1 IVNS1ABP C1QTNF7 GOLIM4 PEBP1 TM4SF20 DSPP ME2 SLC43A3 ACSBG1 INSM2 PKD2L2 GREB1 XPR1 SMC1B PRAF2 ADAMTS8 H4C4 ZIK1 PSMF1 LYVE1 HES6 IGSF5 ACBD6 GALNT12 CALCOCO2 RPRM MARCKS TRNT1 CPSF3 RABGGTB ITGB1BP1 P4HA2
Column: srep26899-s3.xls-Pcgf6_bound_target_genes-Unnamed_1
Caption: Supplementary Table 2

Genes (1436): MYO5B EFNA3 SYCE2 RALA AMZ1 HES6 HSF2BP CLPTM1L GIMAP7 USP42 SLC38A2 FOSL2 STK24 REPIN1 FBXL8 STAM2 CCDC146 CC2D1A LCN8 PKN2 BMPER SYNPR NIFK MTMR2 ZPBP2 TOM1L1 CETN3 GSTT4 HOGA1 TTLL1 PLCL1 SI TEAD1 MED31 NDUFA7 PCNA CREB3L2 PCYOX1L TLE1 CALHM6 MIX23 NOL3 BPGM TRIML1 SUSD4 FBXO48 TSPAN5 EXOC3 SEPTIN5 HMGB2 TNFSF4 PSMD4 PRDX6 ACBD6 PSTK EDC4 WNT1 ACSL5 C1QTNF7 PLCL2 KLHL9 RMDN3 GNB1L GPR176 LIPN RBM46 PABPC1 CALN1 CEBPB DCAF15 TNFAIP1 MUC15 DGKE RNGTT CHCHD2 CLEC4D ALPG ALS2CL SMAD4 F11R MLC1 STC2 MUSK SLC25A11 PARP11 UBE2R2 TXNDC17 PIGY PKD2L1 NECAB3 PAX5 BRAP GPR161 DPY19L3 ERBB3 MAP3K15 RNF145 ERBIN BAHD1 ITGB1BP1 UBE2Q1 RAD17 ARHGAP6 TMIE KLF12 MTMR10 EIF3K H2BC1 PLEKHJ1 EID1 CLCN3 KCTD2 NECAB1 NUP210 POU3F1 UFSP2 GCHFR HOXD1 SND1 STK31 SLC22A4 SMC1B GADD45GIP1 COX5B COP1 BOLL ACVR1 TARBP1 DOCK10 ZHX2 INSM2 HERC2 MBTPS2 STARD13 PAQR9 PHLDB3 ANKRD9 NRAP CUX1 GAREM2 MYCBP2 MICU2 CCN1 TMEM120A OXSM SPRR4 SNX32 PLOD2 ERGIC2 SPHK2 RNF222 RAB33B DMRTC2 SF3A2 HOXA6 CPEB1 WFDC2 ESRP2 USH1G TDRD12 ZBTB46 LOX RUSC1 PGBD5 MOXD1 RINT1 CACNA1B SUSD1 CDK5RAP1 TTC21B GSX1 CXCL11 SMARCAD1 FNIP2 EPN1 NR3C1 POLR3F IGF2R PAQR4 NUDT9 MSH4 LYRM7 EGLN3 SNX29 CYP2U1 RGS4 ST6GALNAC6 DDX52 CAPN3 SUGP1 AGXT2 MTUS1 ALPI KIF2A ERCC6 BRAF IGSF8 ACER2 AKT3 ADAMTS16 NSUN7 DMRTB1 UBE2L3 ACAD11 PIGU AGFG2 ATL3 NFU1 SLC6A4 COG6 KIF26B NPHS2 ARHGAP26 KLHL35 EN1 RBM15 WARS2 PDP2 PPP4R2 SCAND3 NGLY1 HDAC3 NEK1 MBD1 CSMD3 PLEKHA1 SEC22C BMP2K GP1BB SP8 KLHL5 SMARCD2 PTMA SPATA22 PRKCSH HYAL3 JPH1 TCP11L1 YBX3 ACAD9 LCMT2 CTPS1 DCT PHPT1 ZC3H7B ACR STARD4 H4C3 RFFL NCALD UBXN2A SCN8A FOXRED2 MFAP3L SHH PRMT9 RABGGTB SLC6A11 CRIP3 SYCP2 RIC3 RASEF SLC23A3 RAB5B PRR16 IL18 RPP38 GOLIM4 PPP2R1A PCMTD2 SLC22A7 ELOB ENTPD6 NR1I3 LDHB EPM2A TSSK2 SNAPIN ATN1 MGLL BDP1 CDH2 FKBP10 HBQ1 PCID2 EFHB KCTD21 DAAM1 SOX11 ENO3 NPHP3 NR1D1 GDA METTL13 AKAP11 GPR137 GDI2 RFWD3 DLGAP2 RRN3 HSF5 RBPJ PPP1R27 EXOC2 H2AC1 TMEM109 SFRP2 LYN RASD2 ANXA9 KIF7 SOX30 CHST7 MYRIP PPP4R4 RXRG DOCK3 HMGN3 SLC6A15 UTP23 TBC1D9 RPAIN SLC25A53 ZKSCAN4 SYCP1 PTPN18 MKRN1 UGT1A9 KCNB1 MFSD1 DNAJB9 XRRA1 KRT16 ALKAL2 OTOP3 TOMM20 DDX54 RNF141 KIF27 PSMD13 KPNA3 NDUFS6 BSPRY TAF3 NRXN1 BCL2L15 PNKD TIGD4 MRS2 DIPK1C ADD3 H4C6 PTPRA HPCA CCND1 CCNE2 GGCT SMPDL3B TMEM54 TSNAX EZR CPB2 MRPL36 GUCA1A MRPL18 NR4A3 H2AB1 SYCP3 DOCK4 GAL3ST3 CPA5 ERICH6 RBPJL NKAPL BIN1 CABP2 SHROOM3 RNF38 SMAD2 SUCLG2 ME2 TMPO AADAT KBTBD13 SUV39H2 NEUROD2 NUP54 BCAP29 ACAT1 EIF1B ZCCHC18 DDIT4L ANKRD2 BCO2 TERB1 TNFAIP6 NPEPPS RABIF CDC14B MON1B KRT24 TRPV6 SH2D4A GPAT2 AIMP2 ZBTB32 TBC1D4 NFKBIE IDH3B MAPKAP1 SLC25A12 KIF5C RANGAP1 ZFC3H1 SDR39U1 TCL1A IFNL2 SOX4 LALBA SENP1 TNFSF11 FBXO25 NAXE AGAP3 CD96 MAGOHB NEUROG2 H3C11 FAM50B CCR1 EZH2 USP13 CD5 ZIK1 ABAT MAN1A2 H3C8 TTPA TMEM92 H4C16 TBPL1 DDX1 MED12L CASTOR2 GTSF1L SIX6 TMBIM4 ARHGAP21 SGCZ PLA2G12A DDX39A SIRT3 GDE1 ABCD2 ZPBP NME8 ITIH3 INHBC RUVBL2 CDCA7L MSL3 GIN1 GSTT2 PDIA4 ZSCAN18 MGAT2 METAP2 RNF24 RPL37A ACBD7 TBCC KIZ EDA2R CD2AP DAZL ERICH1 VWC2 RPAP1 GFRA4 CLDN5 IGSF5 AP3M2 CTBP1 NSMCE2 SLC16A5 SNURF CD37 LYPD4 USP47 TSC22D2 SIM1 ERMAP IQSEC2 DTWD2 GLI3 MYO1H ANP32A HHLA1 IGFBP3 GALNT13 N4BP2 UGT1A8 NR0B2 RPL36AL HOXA4 SEC23IP MCRIP1 NEFH ARHGAP35 CDK8 CYP2R1 MORC3 RBM4 OBI1 CCDC85C RAD52 RGMB ZNHIT3 KPNB1 IQGAP2 GGH AIP UQCRH ADCY9 EHD1 RRP1B OLFML3 VPS4B COL2A1 TMEM184B PLK2 MEIS1 FLT3 DPYS CTCFL UBLCP1 EPHA5 NMNAT3 GLIS1 KRT17 PLAAT5 RNPEPL1 TMED5 KCNS2 GCLM E2F6 COG4 DHX30 FCRL5 RASL10B SLC4A10 PI15 ZDHHC5 USP8 LRRC41 UBE2E2 PPIC CCKBR KREMEN1 PCP4L1 DMTF1 RBM45 DDI1 ZBTB8A RNF6 HOOK1 CCL22 TLNRD1 SENP7 SLC43A3 SYT11 INTS1 ST6GAL2 GATM ABCF3 HOXA3 GRHL1 CRYAB BZW1 PDZRN3 GOLT1B SNX18 SMAP1 DACT1 SDK1 PTP4A3 CAPN10 CLCC1 B3GNT3 TCP1 PPDPF KBTBD12 FBXO30 BHLHE41 CCIN RASL12 GNS RECQL H3C10 TMBIM6 GALP GALNT11 SCMH1 HES1 RPUSD3 NOL6 RPL38 RBM44 CHRNB2 CNN1 OBSCN VEZF1 ZCCHC24 SYNDIG1L HINT1 LSP1 FBXO33 TCEAL9 HPGD TEX11 PRKAG2 ELOVL7 TSSK1B WDR31 RHOBTB2 EBF3 RNF167 ELAC2 RGS7 TFDP1 FBXO16 IFT20 P4HA2 H4C9 NTRK2 KLHL7 SULF1 EXOC6B PLA2G15 DEXI NUBPL ESRRG HSF4 SUPT3H VPS13B H4C4 TANC2 SPOP FAM174B GMFG PTPN2 LBR SLC7A4 FBXW11 ADRA2C FZD3 LYSMD1 CNTLN MFF SMU1 STMN2 SLC32A1 TTLL11 PPIP5K2 ENOX2 CLRN3 BAD TDRD5 CASP7 IL3 DNASE2B COXFA4 KPNA2 PCLO TNFRSF11A SCNM1 ILF2 UBXN10 NRXN2 CYB5B KDM8 PROKR2 DCTN5 TTC1 BCL7A BTN2A2 MAP4K1 ACTR3 DMRT1 RELL2 CIART HELB KIF3B SIPA1 C1QL3 USP22 NAA38 TPRA1 TAF10 RPA2 PELO LAPTM4A NINL PIN1 NARF ODC1 HOMER2 TAGLN3 TPBG FYN RPRM APOA5 CHMP1B PLD5 CLDN7 DUSP14 PDK2 BMS1 CBLN1 PRSS33 AUH DMRT2 TWF1 GNA13 NLGN1 NSUN3 KCND3 CMTM6 SLC6A3 RNF17 PHOX2A MTMR1 PRLHR ANKAR CELF4 ZEB1 GSC EBF2 HSPB2 ARID5A TAF7L MAP3K8 SH3BGRL2 TMPRSS12 TRIM44 JAGN1 SYCE1 LRRC10 PDXP ST7L CIDEC APH1B GALNT12 DUSP2 KRT28 ZFYVE16 UBA5 E2F2 SLC5A3 SLC24A5 REM1 GJA4 DCLRE1B HEY2 CMA1 TENT5D PRPS1 MNS1 PRR7 PTGER3 PNLDC1 KLHDC2 ATIC LIMD1 H4C8 CDK5RAP3 HOMEZ NOP56 SYDE2 ASS1 ARHGAP19 METTL27 TADA2A RAI14 METTL8 H3C1 MAT2A SYNM RNF2 BHLHE22 HDDC3 PRKD2 HOXA9 CNBP TGDS TRPV1 RPS6KA5 CX3CR1 ZKSCAN2 NPM3 IFT54 JPH2 AMN1 SPCS2 WDR37 SDR16C5 HNRNPR SH3KBP1 GSTO2 FAHD2A CTNNBIP1 AHR FAM178B NKPD1 PUS3 TRAM1L1 DHCR24 PEX1 ZBTB44 MAFF ARMC1 AFAP1 TSPOAP1 NR1I2 MESP2 PLEKHG4 DSPP TMEM18 MED10 MAMLD1 AP4B1 ATP11B GAL3ST4 BNIP3 TAAR5 NUAK2 MTFR1L THAP2 EXOSC3 LRBA TAF9 MESD PHKG1 CDK2 TSC22D1 MINPP1 DPP6 CREB5 H4C11 BFSP1 ACHE MAP2K4 MEF2D RFTN2 NKTR VPS16 DCAF17 WDR81 PPP1R3D RPL36A IRGM ACOXL RCAN2 CPXM1 SPO11 TBC1D1 RNF157 RHOBTB1 TMEM229B CLK4 USP16 SLC24A1 MAPDA HOXA7 TEKT3 ASB16 NRIP1 VSIG8 CCDC18 RUFY1 COPS7A MEF2B ANKMY1 RSF1 MYO1D DGCR2 SCN9A WRNIP1 PRCP TES ECSIT PPWD1 TRNT1 PRAF2 VPS13D ABCC12 PRPS1L1 FRMD4B MTNR1A LCA5 IFRD2 FANCF ANKDD1B NDUFA6 UACA PTPRE CCDC121 CCNC STAT1 ADAMTS8 EXOSC10 RAB5A DERA ISCU SAMD8 SERF1A DNAJC25 CALCOCO2 RRP1 DBI ZC3H12C GPR21 ADAMTS12 CFAP70 MOV10L1 USF1 BLOC1S2 WWC2 PRR19 ZCWPW1 PAFAH1B3 LANCL2 SQLE ADAD2 INSC SLC1A6 MAP1LC3B SLC25A24 IMMT TMEM179B ZNF319 AGBL3 FOXP2 PICALM KMT2B TDRD1 CRYM TADA1 PAK1 ASTL RALB SGO2 ATP1A2 BOLA1 MACROD1 GATA2 PPP1R1B MTA3 GPC2 B3GNT6 CWH43 GREB1 FMNL3 TMUB2 SOS2 YBX2 CDSN WBP2NL ERCC5 ODAD3 UBXN11 BUB1 SUPT16H LRRC25 TMEM151B RHOG DDX4 FRAS1 SF3B3 LIPT1 CMC1 HECTD2 FTCD MATN4 FOXL1 EIF5A2 RAB11A ZNF638 INSL3 DES KIF2C OTULIN LONRF1 THRAP3 PTPRN2 DNAJC8 WDR45 UGT1A1 ATF7IP MAPK1 DLL3 GFI1B ANKRD46 ARAP1 NDUFA13 GPR180 H2AJ CDNF CCND2 TRIM67 ABCB7 TMUB1 RAE1 SLAMF8 ENOX1 HLF MLLT1 CRPPA GAB1 MEPCE PATL2 NAP1L2 CFDP1 FASTK CDKN2AIP TRANK1 ABLIM1 FBXO31 EIF4EBP3 FYTTD1 TAAR6 POGK AMH TCF21 MYOD1 MLF1 FBXO46 DDAH1 RIPK4 PLK1 YBX1 GCLC RPS3A NOSTRIN CADPS2 POLR3H KDM3A TNFRSF10B MKI67 COQ8A DDX19A GIMAP6 SOWAHB TCTN3 SNU13 MRPL58 MIA2 GPR33 PRKAR2B DNAJC5 IGF1R WFDC5 CILP2 ZMAT3 CPNE3 FERMT1 PFN2 GARIN2 CENPK CCDC158 UNC5CL SEMA4F PON2 HSPA14 MRC2 EIF4ENIF1 SLC44A3 CUL4A OTX1 PACC1 KCTD1 UGT1A5 IRF2BP2 FAM162A SNX20 SAE1 ACTR5 LRRC10B STX17 CYP46A1 NQO2 GNAS NBEA VWA5B1 CAPZA1 CTSZ DBP STARD3 CTR9 SPRY1 FNDC3A STAG3 FZD4 SHMT1 TRPV4 KLHL22 SLC30A4 VIM DDX17 ZZZ3 RPS6KA4 RAP1GDS1 RASA3 MMP15 XPR1 MGA SLC19A3 MARVELD3 TRIM52 PMS2 GREM2 ICA1 DYNC2I1 KCNC1 ACOX2 VASH1 FUT8 CTHRC1 TNFRSF17 MCM2 IVNS1ABP LIPA CHRNA10 UBAP1 ASCL2 RIBC2 HDAC2 DHX40 SPNS3 RMDN1 NUP205 VPS25 ACTR3B COX10 TMTC3 EEPD1 KRR1 RAMP2 KRTAP4-4 ADAM22 ACSBG1 UGP2 MAMDC2 SFMBT1 RFXAP ME1 CXCL10 S100A16 WNT2B PYGB CYRIB MSC C1QTNF3 TMEM97 CCDC62 TSSK6 SART3 SOHLH2 KREMEN2 RALGDS PSEN2 CCNB1 TRADD CTNND1 PYCR2 PIWIL2 CACNG7 SKAP2 PFKM ATP6V1H WFDC12 GPBP1 HORMAD1 PARP1 CD52 MRO ACAD10 RETREG2 IPO8 FNTA EFHD2 WNT10B CTSF TMEM215 AMER2 GFRA1 SKIC8 TIPE2 H4C12 MYH11 GIMAP1 TRAM1 ATP5PD TTYH3 CLEC16A HSPA4L RWDD4 TREML2 RNF130 FGFR1OP2 PUS7 DDX25 FOXD2 IRS1 ZDHHC23 KRABD3 UGGT1 PPM1L IL20RA TDRKH RHEB PKD2L2 GSTA4 MRGPRG TMED3 KCNA3 HEXA NUP37 POLDIP3 ANKRD6 LRRC58 MAPK8 ADORA3 SEPTIN8 APEH KIF12 CLIP4 ACACB TMEM145 LYSMD2 RPS28 ATPSCKMT GIMAP5 CTDP1 KCNJ9 DUSP28 GADD45A CCDC90B KCNE4 SYCE1L KCTD7 IHO1 JAG1 MARCKS H4C1 AK2 MEST L3MBTL4 ADCY7 MARS2 CERS2 NXF1 CCT5 JUN MAMDC4 PRDM2 TLK2 GMPPA GYS1 FIGN GDF9 ATP5IF1 CEP290 CCKAR RAB31 LYVE1 KCNK4 ANO6 RAD50 NRP1 SLC16A10 TSSC4 OTUD7A CCNL1 MEI1 CWF19L1 PCCB GSTO1 H4C2 TMEM223 H4C14 PCED1A GDPD1 ERGIC1 DMRTA1 ARID3B GJB3 FGF5 STX4 RASIP1 HECW1 FAM185A SNRPN SPPL3 NFIA CRB2 SUPV3L1 TMOD2 PREP ANKHD1 PNPO ELOVL4 PFN1 YY2 SLC33A1 SLC25A46 TSN FAM135A PLD3 GDPD4 NXF2 CPSF3 SLC25A31 PTPDC1 TMEM134 SLC38A9 KLHL40 LGALS12 TMEM209 MS4A1 UGT1A10 TAF1C EMB CTLA4 TM4SF20 LIPE TMX1 PVR IKZF3 ZNRF4 ALB FOXE3 TULP4 SVBP RTKN TUSC1 LMTK2 VASH2 ENPP2 MRPS6 KANK3 RPS6KA1 SEC14L5 MEX3B ASPM MEGF6 PCP4 SOX3 HMGA1 MYH4 POM121 JAG2 GATAD2B OVGP1 PSMF1 CNOT6L HERC4 USP6NL HMGCR PRKAB1 PTX3 PTPRS CEP41 NKX2-5 TRAF1 PEBP1 NUP88 SMG7 PDGFRL ODF1 DBT ELL FUS CRY1 VWA5B2 ELAC1 TMEM191C RAD54L SIK1 C1QTNF4 NETO2 UQCRQ RAG2 GABRA4 PALB2 PLIN4 MYEF2 CCNJ SSBP4 NUDC GGT1 GXYLT1 TCHH RIMBP3 MAEL LIMA1 ACSS1 TBCA GBE1 SPRED2 ALKBH6 PREX1 SAMD4B MINDY2 TPP1 MTPN PLA2G2C POU4F1 ASPA WDR54 CD7 NUFIP1 CLINT1 UNC45A TEX12 NRTN ADAMTS6 LRRC9 NTN5 PRR23A TGM6 MT3 IRAK3 OXTR KCNS1 RAD23A
Column: srep26899-s3.xls-Pcgf6_bound_target_genes-Unnamed_2
Caption: Supplementary Table 2

Paper: PMC4888081
